Paper: PMC6755604
Gene lists read by software from the paper's tables and supplementary files (Rummagene). Names were converted to human gene symbols, whatever the organism studied; row order is not kept.

Column: 13321_2018_Article_302.nxml--Short_name
Caption: more structures were available, the one with the most active ligand was selected, and (**3**)  Summary of the applied protein targets and ligand setsACEACHEALR2ARCDK2COMTERPARPSRCVEGFr2
Genes (7): ACE ACHE AKR1B1 AR CDK2 COMT SRC
